Paper: PMC8378143 (part 1 of 3)
Gene lists read by software from the paper's tables and supplementary files (Rummagene). Names were converted to human gene symbols, whatever the organism studied; row order is not kept.

Column: NIHMS1731913-supplement-Suppl_data_in_Excel.xlsx-AT2-Unnamed_0
Caption: secretory airway epithelial cells; macrophages; and mesenchymal, endothelial and lymphatic endothelial cells (figure 1a, **supplementary material**)
Genes (288): DHRS7, LDHA, DRAM1, RPS14, ALPL, EIF1, SLC39A8, APRT, EEF1A1, RPS23, C16orf89, POLR2C, SSR4, AQP1, CA2, RPS9, RPL30, NACA, RPL34, TCEAL8, SEC61G, RPL19, SSR2, PCBD1, SFTPA1, RBM3, LGMN, AREG, WIF1, HLA-DPA1, ATP5MG, GKN2, RPS27A, RPL26, DBI, FDFT1, BLVRB, CYB5A, RPS24, HSD17B6, RPL27A, PPIB, ASAH1, RASGRF1, RPLP0, AQP3, RPL12, CPB2, CD302, NDUFB11, SELENBP1, RPL13A, ALOX15B, ACSS2, RPL41, ADI1, LAPTM4B, MUC1, CREB3L1, CD63, LPCAT1, RPL8, RPL39, FMO5, PGC, CHI3L2, RPL37, RPS16, OST4, RPL4, RPL31, PID1, SELENOP, RPS15A, RPL21, SQOR, RPL10A, GSTA4, FABP5, EIF4EBP1, RPL36, EIF3E, CERS2, MGST1, RPS25, C11orf96, ERP29, ATP6V0E1, RPL14, TXNIP, RPL36AL, AGPAT2, RPL6, RPL7, RPL10, SPTSSA, CHI3L1, TMEM97, FDPS, FADS1, RPL11, EEF1B2, RPSA, CNIH4, LDHB, HOPX, CAT, RPL35A, TPT1, PRDX6, ECH1, MLPH, RPLP1, LPL, RPL23, SLC25A6, MFSD2A, EEF1D, RPL5, SERPINA1, RPL35, FTL, RPS13, MACROD2, RWDD1, RPL15, ERG28, RPL36A, RPL27, RPL17, ALKBH7, UQCRQ, RPL37A, ZNF385B, RPS3, RNASE1, UQCR10, SDR16C5, TMEM141, SFTPB, ESD, YBX1, NUPR1, RPS2, PMM1, FGGY, DHCR7, RPS26, SFTPD, ETV5, C12orf57, TMEM243, CITED2, NPM1, TOMM20, RPS6, MID1IP1, VEPH1, POLR2L, RPL29, ORM1, ETV1, CTSH, MSMO1, RPS20, MRPL14, ARPC2, AK1, RPS19, SOD3, GADD45G, PPA1, SEC11A, C1orf21, HP, FAM177A1, DDT, RPS10, GLO1, HNRNPA1, RPS7, SLC34A2, COX14, SLC25A5, RPL22, SSR3, RPS15, HHIP, CXCL17, RPS27, CRTAC1, MAOA, KCNJ15, RPS28, RPS17, CD44, RPL38, MPST, SFTPC, C4BPA, TFPI, UBA52, MRPS15, RPLP2, FAU, TXNDC17, RPS8, SLC25A3, SERPINF2, MBIP, UQCRH, NSA2, AZGP1, POLR1D, ACSL1, SFTA2, PEBP4, ZDHHC3, RPS29, RPL13, C2, DCXR, MALL, NAPSA, RPS4Y1, CHP1, HBB, TKT, SLPI, MPC1, TCIM, PLAAT3, TOMM7, EPDR1, RPS18, RPS5, ACSL4, SFTPA2, HSD17B4, BEX2, COX7A2L, CPM, SEC61B, UQCRB, RPL7A, RPL24, CEBPA, RPL18A, TMEM163, OAZ1, PLA2G1B, PEBP1, S100A9, BRI3, CLDN18, COX7C, COXFA4, RPL18, RPL9, LAMP3, CKS2, ACAT2, SCD, RACK1, CREG1, S100A14, NRGN, RPL32, BFAR, RPL3, RPS12, KGD4, RPS3A, RPL28, NNMT, PARM1, NUDT16, RPS11, RPL23A, CYBRD1, ENO1, NPC2, EBP, SF3B5, COX6C, RPS4X, EEF2, EIF3H

Column: NIHMS1731913-supplement-Suppl_data_in_Excel.xlsx-AT1-Unnamed_0
Caption: secretory airway epithelial cells; macrophages; and mesenchymal, endothelial and lymphatic endothelial cells (figure 1a, **supplementary material**)
Genes (1113): EVA1A, KCTD9, CCDC12, ANOS1, TPRN, CTDSPL, TAOK2, B3GNT7, CPM, CCDC9B, MGAT3, EVPL, ACKR4, DAPK1, PLEKHB2, LMBRD1, TP53I3, KPNA3, AAK1, TRPM4, RAB15, SNX24, SMPD1, ATL3, ADAM9, PRKAA1, HP1BP3, ZC3H14, PAPSS2, ARHGEF2, RAPGEF2, UBE2H, GOLGA8A, C1orf198, APLP2, DCTN4, PFN1, PIK3IP1, PFDN1, SEMA6D, TBC1D9, NEDD9, RASAL2, AHR, GSAP, SMAD9, ATN1, HOMER1, AAMDC, PALLD, PHLDA3, ST14, FLNA, KMT2A, PARVA, LUC7L3, NRBP2, PSME1, ZBTB7A, TNS3, CNTN6, CTNNA1, ARID1A, ZNF431, TMEM50A, CAVIN1, MYO5C, UBR2, COL12A1, ANXA2, HCFC1R1, GNB1, ALDH3B1, MRPL14, MAPK3, DIAPH3, ZNFX1, PPT1, AJUBA, CD151, FYB2, MEF2A, SPRING1, TSPO, TUBB6, SAMD4A, HSP90AB1, CRYAB, ILK, LMTK1, RNF38, DYNC1LI2, GSN, LY6E, AMOTL2, CAP1, YIPF4, COL4A5, SLC44A2, LIMS2, PRKCZ, TCAF1, MISP, MAP4, TRIOBP, NTM, CLIC3, PLEKHH2, NBN, PXN, PLP2, POGK, HTT, KRT7, USP34, PARP12, ACTR2, FLII, YPEL3, GALC, DPYSL2, GK5, ARHGAP24, IRX2, NUMA1, CTSZ, STOM, KRT18, WNK1, ATRX, RHOBTB3, SH3RF1, ATXN2, PPM1K, ABI2, MPHOSPH8, DDX5, SLC25A37, SLC26A2, MKNK2, FADS3, EHD2, LRP10, TRAPPC1, LRRFIP1, MSN, PAFAH1B2, PSMD1, PPP1R12C, FNDC3B, COL8A1, NCKAP5, WAC, ATXN1, RNF128, MICAL2, GPR161, RHOF, ARHGAP21, PLEKHO1, USP33, ABCA7, CTSE, PAK2, PSMD2, CD55, SERINC1, ABTB1, DSTN, PCYOX1, AKR1C3, MTCH1, NDST1, CALM2, ZMYND11, PHLDB2, RNF19A, MATN3, KLC1, RILPL1, ABI3BP, CCDC68, CDKN2B, DENND3, VSIR, FBXO7, C19orf33, LMNA, TRIM16, KHDRBS2, CAPNS1, LLGL2, TMEM43, ZNF706, PPL, ATP1B3, DCTN2, C1orf116, PPP3CA, TMTC2, TMOD3, TTLL7, FZD6, IFT57, TSPAN4, MFHAS1, BANK1, NEBL, ORMDL2, N4BP2L2, MCU, RTKN2, FSTL1, AMOTL1, EPB41L3, PLCD1, NSD1, PLAAT4, NFE2L2, CDIPT, STARD7, MYO1D, NMT1, PKDCC, HDAC7, PXDN, AFDN, CFLAR, TNFRSF12A, AGRN, JADE1, ITPRID2, FZD5, CYTH1, PRMT2, TACSTD2, PBX2, STX7, DIPK2A, CPEB4, SLC39A8, SPTBN1, WNT3A, ADD1, RTL8C, KAT6B, BMPR2, WFS1, CSPG5, SLC35A3, DAPK2, TUBA1A, SERTM1, CDC50A, LIPH, SLC7A7, MFSD6, CTIF, CRIP1, FILIP1, ITFG1, ARL6IP5, CXADR, KANK2, MAGI1, FBLN5, TNFAIP1, TIMP2, CALCOCO1, UNC13D, LTBP3, PTPN1, PARD6B, TSPAN3, CTSA, NOTCH2, BCL2L1, ATP13A3, LAMB2, FBXW5, PCBP4, KCNT2, KRT4, VSIG2, BCAM, VPS13A, OGA, LPCAT3, CRK, VEZT, PALS1, RAB6A, MYH9, SERINC2, BCAP31, TMEM25, PFKFB3, KLK11, ARHGAP45, SNAP23, COL4A4, USP25, NR2C1, ANKIB1, PSORS1C1, ARL8A, MPPE1, PGAM1, CCND3, HPCAL1, DLG1, RSRP1, ZNF106, PLXNA3, STK17A, CBX1, BIRC3, PPFIBP1, GNB2, ARPC5, ORMDL1, KDM5A, RAP2A, IGFBP7, HACD4, LATS2, CYB5R3, GAS6, INPPL1, POLR2L, ROCK1, DDAH1, RNPEPL1, RETREG3, MEGF9, CASZ1, MED15, PLEC, DDAH2, SH3RF2, ANO6, SFXN3, RIOK3, RAB10, AGAP3, IFIT3, RNH1, WDR26, PTGS2, SBDS, ITGB4, ITGA2, WWC2, NKTR, SP100, CELF2, INF2, PLEKHJ1, PLEKHA1, CAPN9, SLCO3A1, PPIA, UNC13B, ACTG1, GPC1, ORMDL3, PDPN, CMTM4, LAMA5, PPP2CB, PLCE1, MYO1B, GRN, SH2D3A, ROR1, ZSCAN31, FAM107B, HLA-A, REPS2, MPZL1, SERPINH1, LMO7, SPATS2L, GALNT1, GNAQ, TMCC1, FMO2, CARMIL1, CCNY, LTBR, SNX14, MMP14, EMP2, HSPB8, DAG1, KTN1, ECE1, ROCK2, TOM1L2, GPRIN2, ECPAS, SCAI, KPNA6, LARP4B, WWC1, MBNL1, GSTP1, MT-ND5, IFIT2, CCDC6, PIAS1, SPSB3, NCOR2, ATP5MK, DUSP8, AGO3, FAXDC2, CCDC107, ITM2B, TGFBR2, LAMC2, CADM1, PIEZO1, DPY19L1, MYO5B, DYNC1H1, TXNDC11, SPRYD7, SON, MYL12B, COL4A1, CFL1, GGT6, ZBTB38, PDCD6IP, NEXN, ITGA3, EDN1, CTNNBIP1, MAGI3, DAB2IP, TM4SF1, TTC7A, IFNGR1, B3GNT2, DDX17, PDLIM2, SLC7A6, SH2D4A, CTNND1, PAM, NBEAL2, TPM3, TMEM160, TGFB2, TBCB, CSNK1D, OPN3, FAS, OSBPL9, GNAS, PRDX1, DTX4, PXDC1, CENATAC, SOWAHC, CYTH3, MYL9, CUX1, WIPF2, TLE5, IGSF3, KPNB1, RAB32, ADIRF, SPINT1, PATJ, NT5C2, PTPN21, PON2, OTUD7B, P4HA2, MGAT4B, STAT1, ARHGEF26, HSP90AA1, FOXA2, MACF1, EVI5, SCAMP2, NXN, ALDH3A2, CEACAM5, ST6GALNAC5, PTMS, ADCY9, AP1G1, GUK1, CD24, CST3, TNIP1, SCNN1A, CLIC5, DVL1, ARAP2, NBPF12, SPTAN1, HOPX, SRGAP2C, GARRE1, DGCR2, CLTB, TSPAN12, RASSF7, SESTD1, NEK7, SOX4, ATOH8, GSTM3, STX11, RNF213, DUSP18, ADAM10, DENND1B, RALBP1, KLF6, MYRF, DDR1, IDS, CNN3, MAP7D1, ANXA4, DLC1, ETF1, AKAP9, IFNAR1, TPM4, ALCAM, ITGB1, SETX, FNBP1L, TMEM98, ANKRD11, CALR, SCAF11, KIF1B, RBMS3, EXPH5, ELOVL1, ESYT2, RHOA, PTPRF, SHTN1, VKORC1L1, RAB11B, EFNA1, APBB1, COL4A3, TMBIM1, TENT5B, FXYD3, CCND1, ITPRIPL2, STT3B, UPK3B, CHML, ZFHX3, TUBB, LPIN2, PEAK1, RERE, ACTN4, FN1, KMT2C, TRAM1, DSG2, TMEM109, SLC35E1, REXO2, AKAP11, SCD5, KIFC3, CNN2, ANKLE2, SKIC3, PCMTD1, DPP9, SESN1, PDZK1IP1, RHOQ, EPCAM, CLIP4, HOOK3, ARHGAP35, MYH14, TSPAN13, DOT1L, VEGFA, NECTIN2, RGCC, PHACTR1, FLRT3, TSPAN15, EIF5B, CYSTM1, GPM6A, ARHGAP23, TMT1A, EMC10, WBP2, CLIC2, TAPBP, CGN, ST6GAL1, CXCL16, BEX3, PAWR, ZNF704, LENG8, TRIM56, SLC2A3, SVIL, ARHGDIA, PEDS1, GGTLC1, SYNRG, RBMS1, YWHAZ, SCARA3, UBA1, SLC15A2, TPD52L2, EXT1, MYO9A, CALM3, PPP4R1, ST3GAL4, RDX, ERAP2, TMSB4X, GLS, TBC1D2, APBB2, SCEL, UBL3, MSLN, CGNL1, LGALS3, LIN7A, ATP5F1E, PAPSS1, GLCCI1, NAV2, NIPAL3, NIPSNAP3A, SUSD2, ANKRD44, RAB31, IL32, MMP23B, SLC39A1, ERBB2, PKP3, KPNA4, CAPN2, SEMA5A, PRRG4, LEPROT, PMEPA1, SLC19A1, PPDPF, TALDO1, SYTL4, KIF1C, GATAD1, CAST, SEMA3E, DST, SMYD2, SMAD7, HBEGF, ATP11A, IFI27, TNS1, CLIP1, YWHAB, PSAP, SNX22, FLNB, TMBIM6, MVB12B, PLLP, FZD8, MYO1C, SPRED1, RAB11FIP1, MAB21L4, MYO6, BMPR1A, OTUD1, PRAG1, DIAPH1, CEACAM6, MYL12A, DNAJB2, MDGA1, VAMP8, EPB41L5, LTBP4, RRAS, BICD2, CCDC85A, PTPN14, SLC1A1, PRRC2B, VSIG10, RNF144B, CTTN, CAB39, MYADM, PKM, BCR, VPS13C, ABCA1, JUP, TANC1, MS4A15, TMEM139, NDNF, RAB5B, AP1S3, PDXK, DUSP3, EZR, RSF1, VPS36, ACTR1A, FAM167A, PRSS8, LNPEP, B4GALT1, GAB1, SH3GLB1, YWHAH, ITGB6, IFI27L1, CORO1C, METRNL, LIMD1, GJA1, SELENOW, CSRP1, APP, ERBB3, SERPING1, SYNGR2, PTTG1IP, CSNK1E, CD9, PGGHG, HEG1, SMG1, PLOD2, CYFIP1, RNF13, RBP1, RAC1, ARFGEF1, ACTN1, GPRC5A, SESN3, BAIAP2, C5orf24, TSEN15, SORBS3, SYNPO, RAB14, APOL1, EIF4G2, NRG1, MINDY2, CDV3, MGLL, SERINC5, S100A6, PPP1R13L, ICAM1, GOLGA8B, NFAT5, HSPB1, DOCK4, EHD1, USP40, CAT, MXD4, SGCE, CDH1, KRT19, DOCK11, SYDE2, RAB25, GNB4, PHACTR2, MEAF6, SBSPON, TMEM245, GASK1B, ANXA5, CLDN18, CRIP2, TAOK1, LGALS3BP, SWAP70, CAVIN2, CAV1, ANKRD50, ADAR, WASL, MYOF, UTRN, IFI6, TAGLN2, SAMD9L, SPOCK2, PABPN1, LASP1, ITSN1, STX3, PDGFA, RAD21, RIC8A, ANKRD13A, NEDD4L, CLDN7, GNG12, NAP1L4, NUB1, NFE2L1, EFEMP2, APPL1, ARPC1B, LGALS1, EHBP1, WASF2, ANXA3, OSGIN2, CFL2, B2M, TLN1, S100A16, TAP1, NPNT, EPS8L2, FOLR1, MIB1, ENTREP1, GIPC1, CBX6, SNX1, APOL6, SYT17, LIMCH1, LMTK2, ABCA8, FSTL3, RBMS2, DNAAF9, WTIP, PAFAH1B1, CKB, LAMC1, GRK5, TMEM184B, ABCC1, TAX1BP3, GGT1, ANXA11, AGTPBP1, KRT8, ATP1A1, SLC44A3, PLXNB1, MXRA8, LGALS8, SLC12A4, CHMP3, LAMB3, NKX2-1, NCOA1, MAPKAPK2, GALNT5, CDKL5, AFF4, N4BP1, NFATC2IP, NEDD8, ACTB, TIA1, SMAD3, ERGIC1, SDC1, S100A4, ARPP19, ATP13A4, LAMP1, KIAA0319L, RORA, VAT1, DYNC1I2, GCLM, RASSF4, CAPG, RETREG1, WASF3, MPRIP, NPEPPS, RHBDD2, LPP, SIK2, PDZD2, C14orf132, DAPK3, BNIP2, TOR1AIP2, S100A10, PTPRA, EIF2AK2, ARL4C, CCN2, DYNLRB1, CYBRD1, GTF2I, AP2B1, ADRB2, ABLIM1, LBH, HIP1, IFNGR2, PLAC8, PLCD3, TIMP3, SDCBP, PERP, ARHGAP29, RALA, ANXA1, SMARCC2, ID3, HSPG2, PPA1, ITGAV, ANKS1A, BDNF, CPNE3, RNASE1, FLOT1, QKI, LAMA3, NCKAP1, TRIM22, AHNAK, ZMIZ1, TES, VCL, SPIN1, TNRC18, TEAD1, PARP14, ALPK3, GINM1, COBL, YEATS2, TMSB10, CST6, OTULINL, BDP1, ABHD2, SAMD12, GRAMD2A, SEMA3B, PRR5L, AP1M1, PLXNB2, TNRC6A, PURA, YPEL2, TNNC1, ARHGAP44, MYL6, C6orf62, AQP4, LRRN4, ACOX1, RAB3GAP2, PHETA1, SMAD2, SULT2B1, SLK, ZBTB4, ARHGAP5, PLCXD2, SLC39A13, ALS2CL, LIMS1, CHD9, PLS3, GGA2, SCNN1B, CD99, EPB41L4A, GALNT18, ANKRD1, PTCD3, GATA6, KLF13, LRRC1, OPTN, ARAP1, WNT7A, VAMP2, CAPZB, MRPL33, CAV2, CAPN1, PNPLA2, UXS1, COMMD2, SGMS1, PRRC2C, HYAL1, BAZ2A, FARP1, AGER, DNM2, GSE1, REEP5, B3GALNT1, TBL1XR1, ZDHHC7, ZDHHC20, EGFR, SUN2, PCBP1, SULT1A1, CLPTM1L, TACC1, EFEMP1, OCLN, TAGLN, APOL2, STK17B, SMARCA1, IL18, SMARCA5, TRAK1, CYP4B1, PROS1, HTATIP2, MAVS, FAM174B, SEPTIN10, FERMT2, CDC42, ABCC3, FKBP9, GOLGB1, ACOT9, SYNE2, RIN2, RICTOR, POGZ, APC, TJP1, EFR3B, FAR1, CD47, SLC16A5, MAP2, RIMKLA, NIBAN2, ATP2B4, NDRG1, TMEM63B, F11R, DIAPH2, COL4A2, SPARC, RPS6KA1, SMARCC1, ITLN2, TPGS2, IL17RE, FZD2, SPECC1, PLXNA1, PTPRE, NUMB, VPS13D, SHROOM3, RANBP17, USP22, BLTP1, HEATR5A, PEG10, SCARB2, GSK3B, ANKRD29, TP53BP2, TJP2, RASSF8, SLC40A1, FHL1, CBR1

Column: NIHMS1731913-supplement-Suppl_data_in_Excel.xlsx-Proliferating-Unnamed_0
Caption: secretory airway epithelial cells; macrophages; and mesenchymal, endothelial and lymphatic endothelial cells (figure 1a, **supplementary material**)
Genes (582): HNRNPAB, NSD2, LPIN2, MCM6, ACTB, THEM6, ZDHHC20, NAA38, NUCKS1, TOPBP1, RABL6, CHEK1, DIAPH3, THRAP3, EZH2, MCM8, HNRNPUL1, RBBP8, NDC1, HIP1, CASP8AP2, EPS8L2, CDCA3, H2AZ1, ALYREF, SLC1A4, TPGS2, MCM4, CSE1L, LSM4, BCL2L12, HDGF, PCNT, H4C3, POLQ, PCLAF, MLEC, SNRPD3, H1-3, CD74, MMS22L, ZDHHC12, BUB1, PCM1, H1-4, PDS5B, TK1, TRIM28, NEURL1B, CACYBP, SET, UNG, NME4, UBE2S, MAT2A, UHRF1, TMEM54, CBX3, PRRG4, PSME2, CPM, NEMP1, BIRC5, ADAM15, PLK4, XPO1, TECR, SAPCD2, RBBP7, RCAN1, ATL3, DDX39A, RAB27A, GMNN, MT1E, DTL, TMEM107, NUDT1, C4BPA, MBD3, NRM, RTN3, PTGES3, TOP2A, GINS4, CDCA5, ORC6, RRM2, KIF11, ANKRD36, CCNB1, HES4, MCM10, TMEM238, ECI1, KHDRBS1, POLA1, H2AZ2, RPA1, NCAPD3, PBK, BTG3, HELLS, DIAPH1, MIS18BP1, AURKA, PPM1G, DLGAP5, DCK, KIF14, HP1BP3, DSN1, CDC20, JPT2, TACC3, FBXO5, PAXX, CALM2, CKS1B, BUB1B, S100A10, CENPK, IMPA2, ARPC5, SKA2, HNRNPM, MXD3, CDCA4, HNRNPF, BLM, BRI3BP, NUDT21, SLC2A4RG, GAPDH, HNRNPH1, CIP2A, KIF2C, ESYT1, TPM3, DTYMK, CDK1, CHAF1A, MELK, TCF19, SLBP, WIF1, MAP3K20, CRYBG1, CARHSP1, H1-10, KLHL23, ADGRE5, RUSC1, SKA3, KIF22, CMC2, SFN, BRCA1, NUP62, NUP155, NDNF, SGO2, TP53I13, XRCC2, PFKL, RFWD3, SFRP5, ILF2, HMMR, ARHGAP11A, AKT1, PRPS2, LRRCC1, RALBP1, SUPT16H, TONSL, MACROH2A1, SPC25, KIF23, SNX5, CCNE2, LMNB2, NASP, POGLUT3, BAZ1B, CDK5RAP2, DONSON, TPM4, RECQL, H2AC20, RMI2, PHACTR4, H2AX, DNAJC9, CTNNAL1, RNASEH2B, BRCA2, SLC20A1, LIG1, ICMT, ANP32E, RPA2, DYNC2I2, SLC25A1, MTHFD1, HMGB1, DPYSL2, PIGX, SIVA1, PER3, CDCA7L, ANKRD36C, SUSD2, TPR, PGP, PA2G4, BCL7C, RALY, FAM111B, SRRM1, RAD21, CLDN7, FADS2, SAE1, DNMT1, MICAL2, TUBB4B, RBMX, LSM3, FANCG, MAD2L1, SMC4, GPSM2, PNP, TUBG1, NUF2, CPAP, NCAPG, PSIP1, XRCC5, CEP295, HADH, PKM, PGAM1, GTSE1, CENPB, FANCI, YWHAH, CTDSPL2, GALNT12, OXCT1, SFPQ, UBTF, CENPX, RCC2, FAM111A, BRD8, CENPU, ANP32B, SIGMAR1, KIF20A, HNRNPA2B1, ILF3, MCM7, CDCA2, TTK, ARPP19, ZNF367, PKMYT1, H1-5, ALPL, MNS1, CFL1, PFN1, MYO19, USP1, CDKN2D, TCEAL2, MDFIC, FOXM1, POLD1, GCHFR, MYBL2, PRC1, PPIF, SAMD1, GGCT, PHGDH, HMGN2, RCCD1, HMGN1, POLA2, CDCA8, PRRC2A, CTCF, HNRNPR, MYH9, CBX1, GPAA1, POLE3, SMARCA5, CENPW, MRPL51, COX20, PRR11, FADS1, HSPB1, HNRNPUL2, ACTN1, SPC24, POLE, TAF15, NUP85, TAGLN2, ESCO2, HACD3, KIF4A, KHSRP, TMPO, KIF15, CKAP2, SFTPC, BARD1, TFDP1, LPCAT1, CBX5, ACOT7, KPNB1, DMBT1, DBF4, KIF18B, HLTF, RDX, CDKN2C, RHNO1, ROCK2, FANCD2, EIF5A, CENPF, RPA3, NUP210, PHIP, SFTPD, STMN1, PRDX2, SNRPG, SMC1A, CDK2, SMARCC1, RBBP4, SNRPF, TP53I11, PTTG1, GMPS, ZGRF1, NAP1L1, SREBF1, SMCHD1, YEATS4, PSRC1, KNL1, CCNA2, UBE2T, MSN, ANAPC11, FANCA, HAT1, RBL1, ARL6IP1, PARP1, CKAP4, NCAPH2, POLD2, MCMBP, SCARA3, HMGA1, POC1A, KANK2, WDR76, HSPD1, PPIA, HNRNPA3, CKS2, CDK4, CCNF, VPS29, G3BP1, IDH2, NFATC2IP, HJURP, CDKN3, DEK, UBE2C, MT2A, SYNE2, RFC2, PLK1, RRM1, COQ2, ATAD2, TIMELESS, MASTL, CDC6, TPI1, MND1, SMC2, EIF2AK2, GANAB, GEN1, SRSF3, NUSAP1, KNSTRN, CKAP2L, HMGXB4, CEP152, NNT, RIF1, PCNA, CENPM, GGH, IRX2, ADAMTS9, NCAPH, PSMC3, NCAPD2, ECT2, SMC3, LSR, DUT, SAC3D1, ID3, LMF2, PAICS, MYBL1, TMSB10, BUB3, DHFR, PXMP4, SNRPB, RFC1, CENPE, MSH2, DHX15, CD320, GINS2, CCNB2, KIF20B, MYO1C, VRK1, TUBA4A, CD151, DEPDC1, SPAG5, NRGN, TUBB, CLSPN, NAA50, TYMS, ATAD5, NFIC, NUP188, PRKDC, TMEM106C, GNAS, MPHOSPH9, NOP56, NFIX, RNASEH2A, STIL, TTF2, TSPAN4, KIFC1, C3, E2F2, CALM3, SRSF2, AURKB, TUBA1C, SHMT1, PEG10, SLC43A3, SDC1, SRSF10, FEN1, TPM1, MCM5, HMGB2, TRIOBP, COMMD4, PTBP1, SHCBP1, PAQR4, SUZ12, KPNA2, BRIP1, ENO1, MCM2, ZWINT, ASF1B, LMNB1, KNTC1, CCDC14, MSH6, RAD51AP1, SSRP1, ACTN4, FUS, TUBA1B, E2F1, HNRNPD, NDC80, AP2S1, KMT5A, SPDL1, PHF19, OLFM1, HMGB3, PAFAH1B3, RASSF1, CEP55, ANLN, MKI67, FN3KRP, ALDH7A1, HSP90AA1, NPC2, FIGNL1, CLIC1, RACGAP1, SGO1, RFC3, MCM3, MZT2B, DDX46, RHEB, TROAP, TPX2, SELENON, CENPH, PSMD14, MAZ, IPO9, RAN, NAP1L4, LBR, CYP1B1, DEPDC1B, CKAP5, JPT1, RECQL4, ARHGDIA, RANBP1, CCDC18, LAMA3, VKORC1, CEP78, CKLF, POLD3, LRRC45, RFC4, CDC45, RPL39L, PLP2, PTMA, C21orf58, PPP1CA, RANGAP1, CCP110, SMC6, TCOF1, NCAPG2, MZT2A, CDT1, IQGAP3, RAD54L, HLA-DRB1, PLXNB2, SNRPD1, NPNT, BANF1, ASPM, ZWILCH

Column: NIHMS1731913-supplement-Suppl_data_in_Excel.xlsx-Basal-Unnamed_0
Caption: secretory airway epithelial cells; macrophages; and mesenchymal, endothelial and lymphatic endothelial cells (figure 1a, **supplementary material**)
Genes (565): GPC3, TRIM47, ARL4C, LMNA, SERPINF1, EHF, OLA1, TNS4, CCND2, SERTAD1, BTF3, PNN, ITPKC, CIRBP, RPL36A, SOX9, DUSP1, HCAR3, CD81, PPP1R12B, WEE1, NEDD9, NR4A1, SSBP2, NME1, LRRC8A, RPL30, FXYD3, LIMA1, BCL7C, TACSTD2, PYCARD, RPS3A, CAVIN2, TIAM1, RPL10A, RPS4X, LITAF, LMCD1, NR1D1, IER3, AQP3, DUT, TRIP6, LY6E, MYL6, NPPC, RPL7, RPL37, RAN, BTG2, RPL29, SPOCK3, ACTG1, S100A2, STMN1, CD9, TFAP2A, DSP, PRSS22, TPM1, TRIB1, PRDX2, EGFR, IFI27L2, ADH7, UXT, RHOC, IFNGR1, GSTP1, ITM2B, PRSS23, RPL3, DAPL1, CXCL1, CLDN10, PMAIP1, RPS29, H1-10, CLU, CCL20, H2AC20, PLPP2, LMO4, WNT4, PIM3, PMEPA1, PPIA, JUNB, SERTAD4, HNRNPM, ITGB4, BAG1, H1-2, MCL1, RPS28, ATP5MC3, CXCL8, PDLIM1, ANXA1, HIGD2A, RHOBTB3, SYTL1, PLP2, GBP1, BHLHE40, RPS4Y1, SIX1, RPL18, PHLDA2, RPLP1, AOPEP, TCF4, UBE2S, GRAMD2B, EFEMP1, OTULIN, CAMTA1, RHOV, KRT6A, SUMO2, UBA52, CD24, ATP5F1D, CHCHD10, PFDN5, TPT1, KIAA1217, REX1BD, AKR1C2, SPATS2L, KRT8, RPL27A, YTHDC1, METTL5, PHYHD1, TMEM237, SERTAD3, RPL41, A4GALT, IGFBP3, S100A10, RPL12, GADD45B, RAB4A, IRF6, IFITM1, CYP24A1, EIF3D, PTN, DSC3, ZFP36, RASSF6, RPL17, ANXA2, JUN, RPL31, SYNGR1, RPS9, SNRPE, CXCL6, TPBG, AQP5, ARG2, S100A11, RPL36, S100A6, HES4, HSPA5, H3-3A, CCN1, CAPN13, SH3BGRL3, SNRPD1, RPS17, MDK, GAS6, RPL15, CLMB, CYBA, CCDC59, ENTREP1, SAT1, IER5, MYADM, ZNF706, CEBPD, FAM3B, RBBP8, RPS26, JUP, SEPTIN7, SPRY1, EGR3, EFNA1, RBMX, DLL1, NTS, PDGFA, FOSB, NDUFA1, PTMA, RPS20, STOM, SOCS3, NGFR, ECE1, HSP90B1, RPLP2, HSP90AB1, PABPC1, RPSA, DDIT4, TSPAN8, SOD3, KRT5, PIM1, YTHDF2, SOD1, GPX2, IGFBP2, EPHA2, ID3, CAPNS2, CFH, ADRB2, SULT2B1, CX3CL1, NME2, TAGLN, IRF1, ATP5MC2, DDIT3, UQCRC1, ARID5B, RPS15A, MIMS2, RPL35, NENF, RGCC, EVA1C, FAU, RPL34, SYF2, RPS24, SNRPD2, CHST9, SOX2, TPM2, PDCD4, ATP5PO, PHLDA3, CDH3, MT-ND6, NFE2L2, CTSB, RPL13, CCL2, LUZP1, NBL1, HRAS, RPS14, NT5C, RPL28, IKBIP, APP, RPL37A, ARHGAP23, CFL1, BCAM, RPS23, STK17A, ELAPOR1, TNFAIP3, OAT, ELF3, FBXO32, FOXN3, PSIP1, NRARP, NFIL3, SERBP1, TINAGL1, FHL2, HES1, IMPDH2, RPL18A, IGFBP7, NECTIN1, CH25H, CCNL1, ANOS1, POSTN, RPS13, VSNL1, RPS27A, FAM133B, COX4I1, HSPB1, TRIM29, MT-CO2, KLF6, OPTN, H3-3B, DUSP23, TM4SF1, EIF3F, CDKN1C, NPM1, GPC1, NFKB2, MYC, HERPUD1, PAX9, TLE5, PPP1R15A, SRGAP3, RIPK4, RPS3, SNCG, TSC22D1, SRSF7, RPL21, JPT1, CYCS, EID1, MT1E, DUSP2, GOLGA8A, RPL23, RPS5, SNRPB, AVPI1, FOSL1, KRT18, MARCKS, CCND1, DHRS3, GADD45A, RPS7, RPS8, MZT2B, BEX4, ADIRF, BASP1, ARL4D, TPRG1, NUCLEOLIN, IFI16, EIF1, CYP4B1, TP63, HBEGF, LRRFIP1, NSG1, COX7C, PALLD, ISYNA1, RPL4, MZT2A, RNF39, SERPINB3, RPS27, DKK3, GAMT, PDPN, FAF1, H1-3, LPAR6, RPL22L1, RPS19, IGBP1, GCLC, DNAJB6, PLEKHA5, SOX4, NFKBIA, SLC25A25, SEPTIN9, RSRC2, CXCL3, F3, YWHAZ, RPL36AL, RPL9, SPINK5, PTPRZ1, RPS10, KLF10, CD177, UBC, RPL11, PKP1, KRT17, MIDN, DEK, ATF3, TAX1BP3, KRT15, DLK2, RPL24, RPL5, NFIB, ID1, ST6GALNAC1, COMMD6, RPL35A, EEF1B2, ERRFI1, RND3, CXCL2, FBLN1, ZFP36L2, SELENOW, TMPRSS4, GPR87, RPL19, SERPINB4, CDKN1A, PER2, EIF3E, RPL10, RGS12, YBX3, SFN, HMGN1, TMA7, ZFYVE21, ICAM1, KLK11, EGR1, TIMP3, IER5L, TPM4, PTMS, FOXC1, ZFP36L1, RPL23A, EYA2, PAK1, RPS21, SRSF5, TGIF1, RPS16, ETS2, CCN2, RPS18, CLCA2, MT2A, FERMT1, NASP, EDN1, ALDH3A1, EGR2, S100A16, SUB1, PKM, STING1, ITGA2, KRT7, RPL39, HNRNPA1, RPL8, HMGB3, NUCKS1, UQCC2, VDAC2, DST, TUBB, RAB32, SINHCAF, FMO2, ALDH7A1, COX5B, MAFF, RPL38, CALD1, C19orf33, KRT19, GSTO1, RPS2, H4C3, CDC42EP5, GLUD1, ALDH1A1, NDUFS4, SCPEP1, ACTB, POLR1D, RPS12, KRT4, RPL22, LAMB3, NACA, EEF1G, APOD, G0S2, CLSTN1, CAPN1, HCAR2, RPL13A, TNFRSF12A, MT-CO3, DDX5, RPL6, MRPL51, RPS11, ALDH3A2, ASCL2, EIF3K, NXN, RPL7A, RPL26, UQCRH, BCL3, CLDN1, PRDX1, FOS, NFKBIZ, PRNP, CBR1, JUND, THBS1, OSER1, GAPDH, MYL12A, C12orf57, RPS15, MT1X, TSPO, UGCG, CLDN4, SCNN1G, IER2, CD99, SYT8, NR2F2, RPS25, SNCA, RPL14, MYL12B, YBX1, LBH, UBD, ZC3H12A, RPL32, NCOA7, RPS6, UQCRB, JAG2, SSPN, IL33, PNRC1, CSTA, WIPI1, NDUFA13, LGALS1, PERP, ADH1C, GLUL, RACK1, CROT, EEF1D, TIMP1, HINT1
